Paper: PMC11604831
Gene lists read by software from the paper's tables and supplementary files (Rummagene). Names were converted to human gene symbols, whatever the organism studied; row order is not kept.

Column: 125_2024_Article_6232.nxml-Table_1-PPs
Genes (38): ABCC8, ACVR1C, ADCY2, ARX, CACNA1A, CACNA1B, CACNA1C, CACNA2D1, CACNG7, CAMK2B, CHGA, FEV, GCG, GHRL, GLP1R, GPR119, ILDR2, INS, IRX1, IRX2, ISL1, KCNC4, KCND3, KCNH6, KCNJ5, KCNJ6, KCNK10, KCNK16, KCNK17, KCNN3, MAFB, NEUROD1, PAX6, PTPRN, RAPGEF4, SCN3A, SCN7A, SST

Column: 125_2024_Article_6232.nxml-Table_1-Unnamed_3
Genes (37): ABCC8, ADCY2, ARX, ATP1A2, BAIAP3, CACNA1A, CACNA1B, CACNA1C, CACNA2D1, CACNG7, CAMK2B, CHGA, CHGB, FEV, GCG, GHRL, ILDR2, INS, IRX2, ISL1, KCNC4, KCND3, KCNH6, KCNJ6, KCNK16, KCNK17, KCNV1, MAFB, NEUROD1, NOS2, PAX6, PTPRN, RAPGEF4, SCN3A, SIX3, SST, SYT7

Column: 125_2024_6232_MOESM1_ESM.pdf-8-Antibody
Genes (12): CAT, CDX2, CHGA, FOXA2, GATA6, GCG, INS, NANOG, NKX2-2, NKX6-1, PDX1, POU5F1

Column: 125_2024_6232_MOESM1_ESM.pdf-11-Gene
Genes (30): ABCC8, ARX, CDX2, CHGA, CHGB, CPA1, CPA2, CRYBA2, ERO1B, FEV, FOXA2, GAPDH, GCG, GCK, IAPP, INS, INSM1, IRX1, IRX2, ISL1, KCNJ11, KCTD12, LMX1B, MAFA, MAFB, NEUROD1, NEUROG3, NKX2-2, NKX6-1, ONECUT2

Column: 125_2024_6232_MOESM1_ESM.pdf-12-PAX4
Genes (16): PAX6, PCSK1, PDX1, PPY, PTPRN, PTPRN2, RFX6, SCGN, SIX3, SLC18A1, SOX2, SOX9, SST, SSTR2, TTR, UCN3
